Gene lists read by software from the paper's tables and supplementary files (Rummagene). Names were converted to human gene symbols, whatever the organism studied; row order is not kept.

Genes (17): ASCL1, CADM1, EPB41L3, GHSR, LHX8, LMX1A, MAL, PAX1, RPS5, SEPTIN9, SOX1, SOX14, SST, ST6GALNAC5, TAFA4, ZIC1, ZNF582
Column: fmicb-16-1633283.nxml-Table_1-Biomarker

Paper: PMC12528195
